Paper: PMC9054879
Source: Rummagene, which extracts columns of genes from supplementary tables. Genes are given as human symbols even where the study used another organism, and not in the table's order.

Column: 10456_2021_9822_MOESM3_ESM.csv--Gene
Caption: Supplementary file3 (CSV 14 kb)
Genes (68): ST3GAL1, SACK1G, SLC4A7, PCDH17, HECW2, MT-ND5, NEDD4L, TMEM154, MIDEAS, BCL2L11, MAML2, ADM, SNRK, ARHGEF3, MT-CYB, LFNG, USP31, PDGFA, LRRC32, TBX3, MT-ATP6, F2RL3, FAT4, EPHA2, MT-ATP8, LIMD1, MT-ND2, KITLG, MT-ND4L, CEMIP, SPRY1, MAFF, RAPH1, PHACTR2, KIT, EBF3, MEOX2, ARL4C, NRIP1, FRMD3, MT-ND6, WSCD1, OGFRL1, RTL10, PHLDA1, SOWAHC, RAP2B, MT-CO2, CCND1, CPEB4, DOCK8, FST, SGK1, PTPN14, APLN, CPAMD8, MCF2L, ANKRD33B, B3GNT7, PROX1, ANAPC1, FOSL2, RASD1, KLF5, NOS2, JCAD, PHLDB2, BCOR

Column: 10456_2021_9822_MOESM2_ESM.csv--Gene
Caption: Supplementary file2 (CSV 14 kb)
Genes (67): SLC50A1, SHB, EPS8L1, SERPINB1, TOX2, NUDT4, SLC1A4, DLL4, INSR, CCN2, IER3, ARRDC3, GJA4, GIMAP7, STC1, HEY1, KLHDC8B, EFNB2, SERPINB9, ID3, TSC22D1, OAZ2, DARS1, INHBB, CYTH3, ESM1, SEMA3G, DHRS3, BBC3, PRAG1, SLC45A4, CHST1, CCL2, PGAP4, MOB3C, CXCR4, GJA1, IRF2BP2, ACKR3, F2R, TERF2IP, HES1, TXNIP, BHLHE40, DEPP1, SNX18, TNFSF10, SAT1, ARHGEF17, HES4, TNFSF18, LIMK2, EFNA1, SORBS2, GADD45A, TRIL, OTOF, FILIP1, UNC5B, CLEC14A, AOPEP, SMTN, ARGLU1, GPRIN3, DAPK3, RGS3, MECOM
